Paper: PMC7042299
Gene lists read by software from the paper's tables and supplementary files (Rummagene). Names were converted to human gene symbols, whatever the organism studied; row order is not kept.

Column: 41467_2020_14829_MOESM9_ESM.xlsx-ST_6_Candidates_other_series-CANDIDATE_GENES
Caption: series. We observed on average 311 rare single-nucleotide variants (minor allele frequency <0.005, range 1**6**)  Supplementary Data 6
Genes (17): ARAP2 TNC PPP1R3A APOB HYDIN MYOM3 DNAH9 MUC16 TINF2 MUC5B HMCN1 RNF213 ADCY5 DKC1 CACNA1G NMUR2 PKD1L2

Column: 41467_2020_14829_MOESM9_ESM.xlsx-ST_6_Candidates_other_series-Unnamed_1
Caption: series. We observed on average 311 rare single-nucleotide variants (minor allele frequency <0.005, range 1**6**)  Supplementary Data 6
Genes (61): ITGA2B TAL1 ASXL1 SLC37A4 RPL35A SRP72 ABL1 STIM1 SBDS PRF1 DKC1 SAMD9L CLCN7 CFHR3 PIEZO1 PPM1D ATR BCL2L10 ETS2 CHEK2 LIG4 TNFRSF13B GP1BA SH2B3 ERCC6L2 ABL2 ENG GFI1 RTEL1 TP53BP2 SAMD9 TP53 ALAS2 PAX5 CTC1 PARN ZFPM1 RPL11 MKRN1 ETV6 CEBPA CDAN1 ERG DNAJC21 GATA1 KIT BRCA2 DDX41 TERT TINF2 RUNX1 RPL5 CFHR1 MDM4 CBL MYSM1 MDM2 PTPN11 MECOM CFI GATA2

Column: 41467_2020_14829_MOESM10_ESM.xlsx-ST_7__Genes_common_other_series-GENE
Caption: series. We observed on average 311 rare single-nucleotide variants (minor allele frequency <0.005, range 161–**7**)  Supplementary Data 7
Genes (16): CACNA1G MUC5B DNAH9 PRF1 MUC16 SH2B3 TNC MDM4 ABL2 ATR TAL1 APOB PIEZO1 NMUR2 TP53BP2 NAPRT

Column: 41467_2020_14829_MOESM5_ESM.xlsx-ST_2_Group_1_families-Known_gene
Caption: information was collated to capture relevant information relating to patients and their relatives (Table **2**)  Supplementary Data 2
Genes (15): WAS ETV6 ERCC6L2 SRP72 SAMD9L GATA2 RTEL1 TP53 CEBPA MECOM DDX41 FANCA TERT RUNX1 SBDS

Column: 41467_2020_14829_MOESM13_ESM.xlsx-ST_10_Primers_Sanger_validation-GENE
Caption: Biotech (Eurofins, Ebersberg, Germany). Sequences of the oligonucleotides used are shown in Supplementary Data **10**  Supplementary Data 10
Genes (23): CSNK1A1L ADA IL17RA TET2 SEC23B PRF1 CLTCL1 DNAH9 PRR23B DHX34 SH2B3 GP6 TCHP NPHS1 PXDN PRUNE2 LRP2 PPM1J KMT2D NAPRT HELQ SLC13A2 HKDC1

Column: 41467_2020_14829_MOESM11_ESM.xlsx-ST_8__Candidate_genes-GENE
Caption: in 65 genes across 34 of the 37 families (Supplementary Fig. 5; Supplementary Data **8**)  Supplementary Data 8
Genes (64): PRUNE2 UTP20 NCOR2 MYH13 PXDN PPM1J SH2B3 ATR PCLO CPEB2 TRERF1 EML6 ATP10B KATNIP ABL2 KMT2D MUC5B CILP2 ADA NPHS1 PRF1 MDM4 MYO15A TAL1 RYR1 PRR23B HKDC1 TP53BP2 NMUR2 PIEZO1 TAS1R1 LRP2 PMEPA1 CACNA1G NAPRT VWDE TMEM139 MUC16 DHX34 RNF144A TBC1D8 CLTCL1 TXNDC11 SEC23B PRAG1 SLC13A2 CASP4 TCHP IL17RA VPS13C GP6 DOCK6 APOB TNC AMER2 NEK4 TET2 COL5A1 TNRC6C HELQ DNAH9 RGS7 CSNK1A1L ZNF354A

Column: 41467_2020_Article_14829.nxml--Gene; 41467_2020_14829_MOESM7_ESM.xlsx-ST_4_Table_3_expanded-GENE
Caption: Of the 49 Group 1 families (Fig. 1; Supplementary Fig. 1; Supplementary Data 2), **3**  Genes mutated in the 17 unreported Group 1 familiesCEBPADDX41ETV6GATA2RUNX1 delSAMD9LTERCTERTFANCAc.3626+5G>CMECOMSBDSc. 183_184delinsCT; p.Lys62XTP53WAS
Genes (11): GATA2 MECOM SBDS CEBPA FANCA DDX41 WAS SAMD9L TERT TP53 ETV6

Column: 41467_2020_14829_MOESM8_ESM.xlsx-ST_5_52_candidate_genes-GENE
Caption: in our series. We observed on average 311 rare single-nucleotide variants (minor allele frequency <0.00**5**)  Supplementary Data 5
Genes (51): PRR23B TBC1D8 TAS1R1 MYH13 DNAH9 UTP20 PRUNE2 RYR1 KMT2D PCLO PRAG1 TCHP VWDE CPEB2 SLC13A2 KATNIP EML6 DOCK6 APOB CASP4 TET2 ADA SEC23B CLTCL1 TNRC6C GP6 ZNF354A RGS7 TMEM139 PPM1J TXNDC11 PMEPA1 IL17RA NEK4 NPHS1 HELQ VPS13C MYO15A RNF144A HKDC1 COL5A1 ATP10B LRP2 ABL2 NCOR2 TRERF1 CILP2 PXDN CSNK1A1L DHX34 AMER2

Column: 41467_2020_14829_MOESM12_ESM.xlsx-ST_9_Synonymous_splicing_var-GENE
Caption: analysis of our WES results using the Annovar tool46 and the RefSeq Database47 identifying 3**9**  Supplementary Data 9
Genes (39): TULP3 ST14 CAPN12 HLA-DQB1 SLC38A8 FBXL6 ECHDC2 PTPN22 AICDA TNRC6B STOX2 DNAJB1 BRSK1 ACAD9 CACNA2D4 COL4A1 SCLT1 GOLIM4 NOVA2 MGAM PTK2 ZFYVE21 CRPPA SETD5 AFMID PLEKHA7 ULK2 FRAS1 SLA2 HNRNPA3 AURKA CCDC33 TONSL SRRM3 WDR46 SEMA4F YRDC TSPAN3 LAMA1
